Paper: PMC10933032
Gene lists read by software from the paper's tables and supplementary files (Rummagene). Names were converted to human gene symbols, whatever the organism studied; row order is not kept.

Column: Table1.xlsx-Supplementary_Table_S3-Unnamed_14
Genes (1041): A2M, A2ML1, ABHD14B, ABI1, ABR, ABRACL, ACE, ACO1, ACP1, ACTB, ACTBL2, ACTC1, ACTG1, ACTN1, ACTN4, ACTR2, ACTR3, ADA, ADAM9, ADGRG2, ADGRG6, ADH1C, ADH5, ADIRF, ADSS2, AFDN, AHCY, AHCYL2, AHNAK, AHSG, AIDA, AK1, AKAP7, AKR1A1, AKR1B1, AKR7A2, AKR7A3, ALB, ALDH1A3, ALDH1L1, ALDH3B1, ALDH9A1, ALDOA, ALDOC, ALPL, AMY1B, ANKRD13A, ANO1, ANO6, ANPEP, ANXA1, ANXA11, ANXA2, ANXA3, ANXA4, ANXA5, ANXA6, ANXA7, ANXA8L1, AP2A1, AP2B1, APCS, APEH, APOA1, APOA2, APOB, APOC1, APRT, AQP5, ARF3, ARF4, ARF5, ARF6, ARG1, ARHGAP12, ARHGAP18, ARHGDIA, ARHGDIB, ARHGEF16, ARL15, ARL3, ARPC1A, ARPC1B, ARPC2, ARPC3, ARPC4, ARPC5, ARRDC1, ASS1, ATP13A5, ATP1A1, ATP1B1, ATP2B2, ATP6AP1, ATP6AP2, ATP6V0A4, ATP6V0C, ATP6V0D1, ATP6V1A, ATP6V1B1, ATP6V1B2, ATP6V1C1, ATP6V1C2, ATP6V1D, ATP6V1E1, ATP6V1F, ATP6V1G1, ATP6V1H, ATP8B1, ATRN, AZGP1, B2M, B3GNT3, BAIAP2, BAIAP2L1, BASP1, BCR, BDH2, BLMH, BLVRA, BLVRB, BPI, BPIFA1, BPIFA2, BPIFB1, BPIFB2, BPNT1, BROX, BST1, BST2, C11orf52, C1QTNF3, C1orf116, C3, C4A, C5AR1, C6orf132, C6orf58, CA13, CA2, CA4, CA6, CAB39, CAB39L, CALM3, CALML3, CALML5, CALR, CAMP, CAND1, CAP1, CAPG, CAPN1, CAPN2, CAPN5, CAPN7, CAPNS1, CAPZA1, CAPZA2, CASP14, CAST, CAT, CBR1, CBR3, CC2D1A, CCM2, CCNY, CCNYL1, CCT8, CD14, CD151, CD177, CD2AP, CD44, CD46, CD47, CD55, CD58, CD59, CD5L, CD63, CD81, CD82, CD9, CDC37, CDC42, CDC42BPB, CDC50B, CDSN, CEACAM1, CEACAM8, CFL1, CHID1, CHMP1A, CHMP1B, CHMP2A, CHMP2B, CHMP3, CHMP4A, CHMP4B, CHMP4C, CHMP5, CHMP6, CHP1, CIB1, CKB, CLCA4, CLDN23, CLDN3, CLDN4, CLIC1, CLIC3, CLIC4, CLIC6, CLU, CMBL, CMPK1, CNDP2, CNP, CNTFR, COASY, CORO1A, CORO1B, CP, CPNE3, CPPED1, CRABP2, CRACDL, CRB3, CRCT1, CRIP2, CRISP3, CRK, CRKL, CRNN, CRYAB, CRYM, CSNK1A1, CSNK1G1, CSNK1G3, CSRP1, CST1, CST2, CST3, CST4, CST5, CSTA, CSTB, CTDSP1, CTSC, CTSG, CTTN, CUL3, CUTA, CXCR2, CYB5R2, CYBA, CYBB, CYBRD1, CYFIP1, CYRIB, CYSRT1, CYSTM1, DBI, DBNL, DCD, DDAH1, DDAH2, DDT, DDX3X, DENR, DIAPH1, DIP2A, DIP2B, DIP2C, DMBT1, DMXL1, DNAJA1, DNAJB6, DNAJB9, DNAJC3, DNAJC5, DNM2, DOCK9, DPP3, DPP4, DSC1, DSG1, DSG3, DSP, DSTN, DUOX1, DUOX2, DUOXA2, DYNLL2, ECM1, EEF1A1, EEF2, EFHD2, EFR3A, EHD1, EHD4, EIF1, EIF4H, EIF5A2, ELANE, EML2, EML6, ENAH, ENO1, ENOPH1, ENPP3, ENSA, ENTPD3, EPB41L4A, EPN1, EPS8, EPS8L1, EPS8L2, ESD, EVI2B, EVPL, EZR, F3, FABP3, FABP5, FAM107B, FBP1, FBP2, FCER1G, FCGBP, FCGR3A, FCN1, FDPS, FERMT3, FGA, FGB, FGG, FGR, FKBP1A, FKBP4, FLG, FLG2, FLOT1, FLOT2, FLVCR2, FMNL1, FNBP1L, FOLH1, FOLR1, FRK, FURIN, FUT6, G6PD, GALE, GALK1, GANAB, GAP43, GAPDH, GCA, GCNT3, GDI1, GDI2, GFPT1, GFUS, GGCT, GGT1, GIPC1, GLIPR2, GLO1, GLOD4, GLRX, GLTP, GMDS, GNA11, GNA13, GNA14, GNA15, GNAI1, GNAI2, GNAI3, GNAO1, GNAQ, GNAS, GNB1, GNB2, GNG10, GNG12, GNG2, GNG4, GNG5, GNG7, GOLGA7, GOT1, GPD1L, GPI, GPM6B, GPRC5A, GPRC5B, GPRC5C, GPT, GPX1, GPX2, GPX4, GRB2, GRHPR, GRTP1, GSN, GSR, GSS, GSTA1, GSTO1, GSTP1, H2AC20, H2BC21, H6PD, HAGH, HAL, HBB, HEBP1, HEBP2, HINT1, HINT3, HK3, HLA-A, HLA-B, HLA-DMB, HLA-DRA, HLA-DRB1, HOMER2, HP, HPCAL1, HRAS, HRG, HRNR, HSP90AA1, HSP90AB1, HSP90B1, HSPA1B, HSPA2, HSPA4, HSPA8, HSPB1, HTRA1, HYOU1, ICAM3, IDH1, IFITM2, IGLL1, IGSF8, ILDR1, ILK, IMPA1, INPP5A, IQGAP1, ISOC1, IST1, ITCH, ITGAM, ITGB1BP1, ITGB2, ITM2B, JCHAIN, JUP, KCNMA1, KCTD3, KIF5B, KLK1, KPLCE, KPNB1, KPRP, KRAS, KRIT1, KRT1, KRT10, KRT14, KRT16, KRT17, KRT2, KRT5, KRT6A, KRT74, KRT78, KRT9, LAMP1, LANCL1, LAP3, LASP1, LCN1, LCN2, LCP1, LDHA, LDHB, LGALS1, LGALS3, LGALS3BP, LGALS8, LHFPL2, LIMS1, LIN7C, LMTK2, LOC102724971, LPO, LRRC26, LRRC57, LSR, LST1, LTA4H, LTB4R, LTF, LXN, LY6D, LYN, LYNX1, LYPD2, LYPLA1, LYZ, MAL2, MAN1A1, MANBA, MAPK1, MAPK1IP1L, MAPK3, MARCKS, MARCKSL1, MAT2A, MB, MBP, MCEMP1, MCTS1, MDH1, MEAK7, MELTF, MFGE8, MGAM2, MGAT1, MGLL, MGP, MGRN1, MIEN1, MIF, MINDY1, MINK1, MITD1, MMP9, MOB1B, MPO, MSN, MSRA, MT3, MTAP, MTPN, MUC1, MUC15, MUC21, MUC5B, MUC7, MVB12A, MYH10, MYH9, MYL12B, MYL6, MYO1B, MYO1C, MYO1D, MYO5B, MYO6, MYOF, NAGK, NAMPT, NANS, NAPA, NAPG, NAPRT, NARS1, NAXE, NCALD, NCCRP1, NCF1, NCKAP1, NDRG1, NDRG2, NEBL, NF2, NHERF1, NHERF2, NHSL3, NIBAN1, NIBAN2, NIT2, NME2, NOSTRIN, NPEPPS, NPTN, NQO1, NQO2, NRAS, NSF, NUCB2, NUDT4, NUTF2, OLA1, OLFM4, OS9, OSTF1, OTUB1, OTUD7B, P4HB, PACS1, PACSIN2, PACSIN3, PADI2, PAFAH1B1, PAFAH1B2, PAG1, PAK4, PALS1, PARD6B, PARK7, PARVA, PATJ, PCBD1, PCBP1, PCMT1, PDCD10, PDCD6, PDCD6IP, PDGFC, PDLIM1, PDLIM4, PDLIM5, PDXK, PDZK1IP1, PEBP1, PEF1, PFKM, PFKP, PFN1, PFN2, PGAM1, PGAP6, PGCKA1, PGD, PGK1, PGLS, PGM1, PGM2, PHACTR4, PHGDH, PHLDA1, PI4KA, PIGR, PIP, PIP4K2C, PIP5K1C, PITPNA, PITPNB, PKM, PKN1, PKN2, PKP1, PKP2, PLCB1, PLCB3, PLCB4, PLCD1, PLD1, PLIN3, PLLP, PLOD1, PLS3, PLSCR4, PLTP, PNP, PNPO, PODXL, PPA1, PPCS, PPIA, PPIB, PPIC, PPL, PPP1CB, PPP1CC, PPP1R13L, PPP1R16A, PPP1R7, PPP2CB, PPP2R1A, PPP3CA, PRDX1, PRDX2, PRDX4, PRDX5, PRDX6, PREP, PRKACA, PRKAR1A, PRKAR2A, PRKCD, PRKCI, PRNP, PROM1, PROM2, PRR15L, PRR27, PRSS1, PRSS3, PRSS8, PRTN3, PSCA, PSMA1, PSMA2, PSMA3, PSMA5, PSMA6, PSMA7, PSMB1, PSMB3, PSMB4, PSMB6, PSMB7, PSMB9, PSMD9, PSME1, PSME2, PSME4, PTGR1, PTP4A2, PTPA, PTPN6, PTPRC, PTPRJ, PTTG1IP, PYCARD, PYGB, PYGL, QDPR, QSOX1, RAB10, RAB11B, RAB13, RAB14, RAB1A, RAB1B, RAB20, RAB21, RAB22A, RAB23, RAB25, RAB27A, RAB27B, RAB2A, RAB35, RAB3D, RAB5A, RAB5B, RAB5C, RAB6A, RAB7A, RAB8A, RAB8B, RAB9A, RAC1, RAC2, RAD23B, RALA, RALB, RAN, RAP1A, RAP1B, RAP1GAP, RAP2B, RAP2C, RARRES1, RASSF5, RBP1, RDX, REPS2, RETN, RGS19, RHCG, RHEB, RHOA, RHOG, RHPN2, RIPOR1, RNH1, RNPEP, ROCK1, ROGDI, RP2, RPS6KA3, RRAS, RRAS2, RSU1, RTKN, RTN3, S100A1, S100A10, S100A11, S100A12, S100A13, S100A14, S100A16, S100A2, S100A4, S100A6, S100A8, S100A9, S100P, SAA1, SACK1F, SARS1, SBSN, SCARB1, SCGB3A1, SCNN1A, SCNN1B, SCRN1, SDCBP, SDCBP2, SDF4, SELENBP1, SELENOP, SEPTIN10, SEPTIN2, SEPTIN7, SEPTIN8, SEPTIN9, SERPINB1, SERPINB3, SERPINB5, SERPINB6, SET, SFN, SH2D4A, SH3BGRL, SH3BGRL2, SH3BGRL3, SH3BP4, SH3GL1, SHANK2, SHISA4, SHKBP1, SIGLEC5, SIL1, SIRPA, SKP1, SLC11A2, SLC13A2, SLC15A2, SLC1A1, SLC1A5, SLC26A2, SLC26A9, SLC2A3, SLC34A2, SLC37A2, SLC3A2, SLC44A2, SLC44A4, SLC5A1, SLC5A8, SLC6A14, SLC9A1, SLCO4C1, SLK, SLPI, SMIM1, SMIM22, SMIM5, SMPDL3B, SMR3B, SNAP23, SNAP29, SNF8, SNX18, SNX2, SNX3, SNX33, SNX9, SOD1, SORD, SOWAHC, SPARCL1, SPCS3, SPINT1, SPINT2, SPN, SPR, SPRR1A, SPRR3, SRC, SRGAP2, SRGAP3, SRI, ST13, ST3GAL1, STAMBP, STEAP4, STIP1, STK10, STK24, STK25, STK26, STK3, STK38, STK39, STK4, STOM, STUB1, STX11, STX19, STX3, STX7, STXBP1, STXBP2, SULT1A4, SVIP, SYT7, SYTL1, SYTL2, SYTL3, SYTL4, SYTL5, TACSTD2, TAGLN2, TAOK1, TAOK3, TAX1BP3, TBC1D10A, TBC1D10B, TBC1D24, TBCA, TC2N, TCN1, TES, TESC, TGM1, TGM3, THBS1, TKFC, TKT, TLN1, TLR2, TM4SF1, TMBIM1, TMC4, TMC5, TMEM63A, TMPRSS11B, TMPRSS11D, TMPRSS2, TMSB10, TMSB4X, TNFAIP2, TNFAIP8, TNFRSF10C, TOLLIP, TOM1, TOM1L1, TPD52L1, TPM3, TPM4, TPT1, TRAF7, TRIM29, TRIP10, TSG101, TSN, TSPAN1, TSPAN6, TSTD1, TUBA1B, TUBB, TUBB4B, TWF1, TWF2, TXN, TXNDC17, TXNL1, TXNRD1, TYMP, UBA1, UBB, UBE2K, UBE2L3, UBE2M, UBE2N, UBE2V1, UBL3, UBTD1, UBTD2, UBXN6, UCHL3, UEVLD, UGP2, ULK3, UMAD1, USP14, USP5, VAMP8, VASP, VAT1, VCL, VCP, VNN2, VPS25, VPS28, VPS36, VPS37B, VPS37C, VPS4A, VPS4B, VSIG10L, VTA1, VTN, VWA5A, WARS1, WASF2, WASL, WBP2, WDR1, WDR37, WDR72, WIPF2, WWP1, WWP2, XPNPEP1, YES1, YKT6, YWHAB, YWHAE, YWHAG, YWHAH, YWHAQ, YWHAZ, ZC3HAV1, ZFYVE21, ZG16B
